Paper: PMC5770429
Source: Rummagene, which extracts columns of genes from supplementary tables. Genes are given as human symbols even where the study used another organism, and not in the table's order.

Column: 41467_2017_1881_MOESM5_ESM.xlsx-TABLE_S2-Unnamed_1
Caption: 9 cocaine; two-way ANOVA–time: F(1,17) = 7.795, p = 0.013; cocaine treatment: F(1,17) = 3**2**  Supplementary Data 2
Genes (18): IL6, IL3, CCL2, VEGFA, CALCA, CCL5, CXCL9, IL10, IL4, IL9, IL2, CXCL10, IL13, IL15, IL7, IL17A, LIF, IL5

Column: 41467_2017_1881_MOESM4_ESM.xlsx-Sheet1-Unnamed_1; 41467_2017_1881_MOESM4_ESM.xlsx-Sheet1-Unnamed_7
Caption: potential soluble factors in blood associated with cocaine use, serum from mice treated with **1**  Supplementary Data 1
Genes (16): CXCL9, IL9, IL5, IL6, IL13, CXCL10, LIF, CCL2, IL7, CCL5, IL2, CALCA, IL3, IL17A, IL15, IL10
